Paper: PMC12064836
Source: Rummagene, which extracts columns of genes from supplementary tables. Genes are given as human symbols even where the study used another organism, and not in the table's order.

Column: 41467_2025_59588_MOESM5_ESM.xlsx-IMblaze_370_F1_NGS_Data-GENE
Genes (390): GATA3 PNRC1 FLT3 RAD50 PIK3CA SMARCB1 IRF2 LYN BCR BACH1 CYP17A1 GABRA6 ZNRF3 FGF19 INSR RAD52 BRIP1 ERRFI1 PRKAR1A JUN BTG1 FANCF CSF1R CUL3 ZNF703 GRM3 AKT3 SRC PIK3C3 ERCC4 BCL2L2 RAD51B PDGFRB STK11 CUL4B MCL1 ABL1 STAG2 PARP2 TAF1 GSK3B ERBB4 PLCG2 RUNX1T1 FGF23 ARAF CHEK1 CDK4 LRP6 PALB2 EP300 NF1 FLT1 TNF FOXP1 SDHD PIK3C2B MAP2K2 JAK2 MAP3K1 FGF7 IGF1 CCN6 NF2 MKNK1 NPM1 CASP8 FGFR3 FLCN ACVR1B SPEN DNMT3A QKI PIK3CB CREBBP CDKN1B WT1 GATA1 GID4 NUP93 KDM6A XRCC3 ETV6 STAT4 AXL MTOR CRBN RNF43 DICER1 ALK GNA11 PRKDC CDKN1A CIC NSD1 PTPN11 TP53BP1 SPTA1 FGF4 PAK5 RAD51D RANBP2 HSP90AA1 KDM5C BLM MSH6 SYK ZBTB2 ARID1B TSC2 PHLPP2 AKT2 SDHB SLIT2 TOP2A FANCI EMSY CCND2 TIPARP HLA-A NFKBIA BMPR1A PAX5 RAF1 BRCA1 MUTYH CDKN2C CDC73 PARP4 SOX10 KDR NTRK3 KEAP1 TOP1 PAK3 GLI1 ROS1 SMAD4 CHD4 TSC1 RAC1 CCND1 MED12 FAS MDM4 GATA4 RAD51C FGF10 FANCC PTEN SDHA KDM5A GRIN2A MEF2B SETD2 CDK12 FGFR2 IL7R CDK6 PIK3CG AURKB POLD1 CDH5 LZTR1 MKNK2 CHD2 REL FGF12 ESR1 TRRAP BCL2 IRF4 CTCF EPHA5 EPHB1 PDGFRA NKX2-1 AXIN1 RBM10 FAT3 PRKCI MYC VEGFA IKBKE GREM1 FLT4 PARP1 RUNX1 PTPRD HGF ATR AURKA FGF14 EPHB6 TEK CCND3 CCNE1 DAXX INHBA SMARCD1 MLH1 GATA6 RB1 PIK3R1 EZH2 GEN1 CEBPA CD274 IGF2 MITF NOTCH2 EPHA7 CDH20 MYD88 FANCA TERT ERG CBFB CTNNB1 JAK1 SNCAIP JAK3 IRS2 NUDT1 CHUK MAGI2 HNF1A MERTK TNFAIP3 BCORL1 PRKN CDKN2A DDR1 EGFR SH2B3 NCOR1 FANCD2 IKZF1 KAT6A PARP3 AKT1 KEL FGF3 LRP1B IDH1 NFE2L2 DIS3 CDKN2B HOXB13 NTRK1 APCDD1 EPHA3 TBX3 PIK3R2 SOX2 CD79B TNKS2 CDH1 BCL2L1 PDK1 NTRK2 MEN1 EPHA6 PRSS8 MYCL RET LTK FBXW7 FAT1 TNKS PREX2 SOX9 APC KMT2C ARID2 MSH2 FUBP1 NOTCH3 DOT1L FOXL2 SDHC ADGRA2 FGFR1 TGFBR2 VHL MDM2 ZNF217 RPTOR H3-3A BAP1 IGF2R IGF1R KMT2A RPA1 MAP2K1 FH MET CRLF2 ERBB2 CARD11 SUFU SMARCA4 MAP2K4 BRD4 KRAS PMS2 FANCL PPARG BRAF PIK3C2G TNFRSF14 MAP3K13 HSD3B1 CTNNA1 CUL4A TENT5C CYLD GNA13 MYCN SF3B1 INPP4B ALOX12B NOTCH1 RICTOR NBN MYB ABL2 HRAS AR DDR2 BCOR CBL KLHL6 GALNT12 ASXL1 PDCD1LG2 PPP2R1A PTCH1 TSHR SOCS1 LMO1 KIT SMO PRDM1 MST1R NOTCH4 POLE CDK8 EPHB4 ERBB3 AMER1 RAD54L CHEK2 FANCE RAD51 PBRM1 ABRAXAS1 TET2 ATRX NRAS PRSS1 ARFRP1 MPL GNAS CD79A PTCH2 SMAD3 STAT3 FGFR4 BCL6 U2AF1 GATA2 BRCA2 TP53 FRS2 CDH2 XPO1 ATM CRKL XRCC2 BARD1 FANCM TYRO3 MRE11 IDH2 ARID1A FANCG SMAD2 RARA FGF6

Column: 41467_2025_59588_MOESM5_ESM.xlsx-IMblaze_370_F1_NGS_Data-REARR-GENE1
Genes (73): PRKN FLT1 TOP1 RET LRP1B FH ABL1 PIK3R2 PDGFRA PHLPP2 PARP3 MYC PTEN BCL6 ZNF703 ALK TGFBR2 BCOR APCDD1 DIS3 BCR CHUK GATA6 BRCA2 CHD2 ERBB2 FGFR1 FGF4 SMARCA4 EGFR VEGFA SMAD3 BRCA1 FAT1 CDK12 SETD2 PARP1 TSC2 RARA BRD4 TP53 DDR1 ZNRF3 TOP2A ARID2 FLT3 CREBBP PTCH2 ATM APC FGF3 PIK3CA BRAF AURKA ETV6 EP300 ROS1 CUL3 EPHA6 MYB NCOR1 GEN1 EPHA3 NF1 TSC1 SF3B1 PRKCI CTNNB1 GNA11 CHD4 CIC SMAD4 ZBTB2

Column: 41467_2025_59588_MOESM5_ESM.xlsx-IMblaze_370_F1_NGS_Data-REARR-GENE2
Genes (52): BCR DCAF15 FLT1 APCDD1 NPAT ALK MTMR9 DIS3 FLT3 LMF1 APOLD1 SMAD4 LAPTM5 PDGFRA EPHA6 VPS13B CCDC6 PIEZO2 RARA TP53 BCOR CCSER2 FAT1 PTEN CHD6 PRKN PHC3 VMP1 SF3B1 ARID2 NOS2 BTN2A2 PITPNC1 MACROD2 GNA11 PUM1 KIF2C FGFR1 SLC39A11 XBP1 AXL NSD3 PIGL SLC4A8 TGFBR2 RAB11FIP4 ZBTB2 OPCML CLIC5 AHI1 CTNNB1 TTC28

Column: 41467_2025_59588_MOESM5_ESM.xlsx-Imblaze_370_FACT_Data-GENE
Genes (60): JAK3 MET CDK4 GNAS ALK CDK6 FGFR3 JAK2 CDH1 KRAS FGFR2 MYD88 ROS1 PDGFRB MPL SMO CCND1 PTPN11 TERT BRCA2 NRAS IDH2 ABL1 CD274 CDKN2A MDM2 EGFR ERBB2 NPM1 VEGFA CTNNB1 FLT3 MAP2K2 MTOR ESR1 NF1 FOXL2 TP53 IDH1 MYCN MAP2K1 GNA11 RET BRCA1 CRKL DDR2 PDGFRA FGFR1 BRAF ARAF GNAQ BTK AKT1 RAF1 PDCD1LG2 ERRFI1 PTEN KIT MYC PIK3CA

Column: 41467_2025_59588_MOESM5_ESM.xlsx-Imblaze_370_FACT_Data-REARR-GENE1
Genes (33): CDKN2A PDGFRA KRAS IDH1 MET MYCN ALK PDGFRB FGFR2 ROS1 MAP2K2 RET ABL1 ARAF FGFR3 BRCA2 NF1 FGFR1 VEGFA DDR2 ERBB2 GNAS FOXL2 TP53 MYC RAF1 CDH1 CCND1 PTEN BRCA1 GNA11 CTNNB1 EGFR

Column: 41467_2025_59588_MOESM5_ESM.xlsx-Imblaze_370_FACT_Data-REARR-GENE2
Genes (35): COG4 SEC63 THSD4 MTUS2 CA10 CCDC6 RND2 SNTB2 EYA4 VMP1 PTEN RAB11FIP4 CAPZA2 TRIM33 EML4 UBN2 PIKFYVE TACC3 IFI35 FGFR2 NSD3 ERC1 LRRC8D FRY CTNNB1 NCOA4 GLIS3 DEAF1 ATAD5 GNA11 MET GOPC CELSR1 MRPS35 CSF1R
